Gene lists read by software from the paper's tables and supplementary files (Rummagene). Names were converted to human gene symbols, whatever the organism studied; row order is not kept.

Genes (1223): CRBN SPEG PPP3CA FABP6 RIMBP3C DTX3L PROSER2 HUS1 PHLDB2 USP18 PAXIP1 UMAD1 ARB2A ERFE TAX1BP1 RGCC LPAR5 PITRM1 NDUFAF3 EEPD1 ACE CAPG MTURN URGCP MUC1 TNFRSF10D SH3RF2 ALPP GGH STX1A ARPC1B BIK GCHFR ADCY7 MT-ND4 ZNF84 MOB3A ZNF316 SFN RNF13 ENC1 CLDN3 DAAM1 SGCE PRKCH CSTA ZNF746 ZBTB42 LRP1B TSHZ1 ACTN4 CDK5 CMPK2 SELENOP NBPF10 PHKG2 AP1S1 PDE4D IAH1 CRYBG2 OASL AMDHD2 YAE1 MSLN PSPH TAF6 MMP14 CHD9 EPB41L1 ZNF595 UBE3C NCALD PPP1R21 ATP6V1C2 PON1 PAN2 NAB1 CD58 PLEKHH3 TAF10 POLM CLCN1 ARRDC4 CEPT1 GINS2 ACHE CCDC14 KANK3 GJB4 NUP42 CELSR3 ZFAND2A LAMA4 PPP2R5A TCF7L2 CAMK2N2 METTL2B HEXD HOXA5 RERG DENND2C SFT2D3 DIRAS3 TANK PSMA2 RBM48 BRI3 DNAJC12 IL17RC COX11 DPP4 GLS RGS6 TAT SLC25A40 KLHL31 BAIAP2L1 PAPSS2 BACE1 CAVIN2 EIF2AK1 PCDHGC3 SPMIP4 ZNF12 BMERB1 ARTN IGF2BP2 NDUFB2 ENTREP1 EDA CPEB2 OAS2 TLR3 FOXK1 SIK1 AKR1B1 ANXA10 PTCH2 HELZ2 PDZD8 GPC4 COL17A1 MDH2 GALNT3 SLC1A2 SLC25A13 MAN2B1 TRPV1 AGAP3 RGS4 BEX2 FGA SCRN1 LSM5 VOPP1 HOXB8 ANKRD1 MACO1 MOB3B PABPC1L SEMA3B FKBP9 RAD51D TIPE3 FSTL3 LSM8 DKK1 PCSK7 LY6D FAM241A TTC7A KIAA0040 CYP2R1 LAMP1 SUGCT TBC1D2 CAMKMT GRID2IP OAS3 NUPR1 KLK1 POLR1F ORMDL1 LLGL2 CKMT1A ABCA12 TMOD2 SULT2B1 IFTAP CRACDL TMEM181 SNTB1 MEPCE IFT56 ARHGEF35 MRM2 CLDN4 SPOCK3 RPF1 PLEKHA8 GGA1 PLEKHD1 FJX1 COL1A1 CCDC85A HIP1 ENTREP2 HMCN2 RARG IFIT1 COBL ZMAT1 NMI B9D1 IMPDH1 THTPA KLHL30 ALDH1L2 MAOB NES STRIP2 MPLKIP ARPIN-AP3S2 GTF2IRD2B INTS15 ADAM28 TNFSF12 CAPN3 LARGE1 KIAA0513 RFLNB NCS1 SATB2 NBPF19 KRT83 MT-CO2 NDUFA5 CLDN12 BAZ1B ANKRD36C TXNDC5 GLRX KDSR SYTL2 PHF14 RPA1 ACTG1 BUD23 INHBA CYB561 FIBCD1 ARHGAP40 POLI FOXN4 TPGS1 CARD11 GLIS3 FLII NOS3 TSPAN14 HOXC4 ITPKB PCDHGA10 RXRA RBM28 GSTK1 PHF11 PLA2G4A MKRN1 TSG101 KLK10 KLF12 ITPK1 MSRA MOSPD3 NIPSNAP2 CATSPERQ HTR1D ENKD1 SLC27A6 MT-CO3 TMSB15A MT-CYB RIGI SND1 HNF4G UPK3B MSTN CDK13 ACAD11 ZIC2 TCN2 CHCHD2 SYNM POPDC3 TRIB3 SLC35B4 GJB3 COL4A3 PEG10 TEX9 TMEM106B CTSD NEURL1B HERPUD2 RALA MMUT MISP CD82 SERPING1 ARF5 AGPAT5 PROCR FBXO6 ZKSCAN5 CALU CFAP70 KLK11 IFIT3 DTNA SH3BGRL2 C19orf33 HSH2D MT-ATP6 GCLM VPS18 HCN2 LGALS3 POF1B HECA MAPK13 UGCG LIMS2 SSBP2 LTA4H STARD3NL C9orf85 HOXB2 GABARAPL1 TAF1B TCEAL4 RALGAPB MYC MT-CO1 MAN1A1 KDELR2 LIPG TUBB4A ZNRF2 CBFA2T3 RAB3D SLC43A2 TMEM8B DDX60 MAP4K2 TM4SF18 IFI35 KLF9 DNAAF5 POR FAM216A PAX2 AHR MYEOV WIPI2 BEND7 CEACAM5 PLXNB2 CYCS OFD1 ROGDI FAM20C GUSB ELF3 TRIM69 GLDN MEF2C MAP3K11 PSME2 ASL PACSIN1 MBOAT2 RNF152 CLIP2 CAV2 POMZP3 CCDC116 COCH TRIM56 TSPAN5 ALDOB AK3 LOXL2 HYI NYAP1 F3 KRT19 KRT8 PABPC3 RPS6KL1 MRPS31 ORM1 KRT23 EFCAB12 CYP4F3 KCND3 KIRREL2 NME7 GALK2 APOL3 SLC37A1 DPY19L1 CHP1 SP4 PPP2R3A SLC33A2 REPIN1 IGFBP3 SLC2A6 SPTSSB ARL4C TWIST1 MDM2 XAF1 TNRC18 CLMN CALCB ZNF385A TRIM14 HMGN5 RAB6B GOLGA6L4 SYAP1 CDK6 MBTD1 FMC1-LUC7L2 ABCB8 FAH BTD MBLAC1 CYREN EXOC4 ZSWIM5 CPOX EEIG2 DTX2 PSMC3IP GPR176 DEF6 PGRMC2 KBTBD2 FASTKD4 BCL2L15 TECPR1 SEC61G RAB12 S100A10 SWAP70 PLCB2 HSD3B7 ETV7 MEGF9 PHYHIP GALNT4 VWA5A STK3 TAF9 PBX1 ACOX1 NAPRT COL11A2 GCC1 DDX5 ORAI2 CLDND1 GPR15 MT-ND2 LSP1 IL20RB TSSK3 RRP12 PITPNC1 FEM1A IRF9 FLNA TRAPPC14 GEM CEMIP CREG2 PLA2R1 KLK8 PCSK9 BHLHA15 MERTK ALDH4A1 LHX1 BOD1L1 NSUN5 RBCK1 DNAH10 RBP4 UNC13D RP9 VMA12 BZW2 MINDY1 CUL1 INAVA NECAB3 HSPB1 DAGLB LAD1 SEPTIN7 NBPF12 SHANK1 PDXK GJA3 NIBAN1 ADCK2 MRGPRF CXCL2 MYO1D LURAP1L CILK1 MYRIP CTHRC1 KIDINS220 TRPV6 KRTAP3-1 MRPS17 CXCL8 KCTD16 CRCP MMP24OS PLCD3 ADAM19 TTC22 SYT1 CYP2C8 S100A5 SRD5A3 NECTIN3 PTH1R PDGFC G6PD ORC5 GDF11 TRAF7 KRT16 MALSU1 CYP4F12 RAPGEF5 CAV1 SKIDA1 STX1B WTIP VWDE AK1 PCCB DSC3 LRRCC1 STMN3 IRF5 CHST11 RNASE4 MRPL32 UTP14A SBNO2 TOP6BL PDAP1 OGDH NEU4 ZYX BST2 RAB26 RNF43 USP42 LPCAT1 KRT7 CDA STK17A DHRS3 DNAJC30 NRF1 ARF6 PRKACB EIF4H PLEKHG6 TSPAN12 DGAT1 KLHDC10 CARM1 KLRC4-KLRK1 WIPF3 ITIH4 ODAD2 SCUBE1 MEIS2 CAPS2 PMPCB MAD1L1 PEAR1 HP H2AZ2 CARNMT1 HCLS1 CR2 ZNF711 ZBED2 STK32A CIMIP2C MROH6 SRRM3 AMBP KLRC3 AP5Z1 ENPP2 MT-ND1 MECOM YAP1 USP27X ZNF500 SPON1 BCO1 FER1L5 CNN2 KCNH2 SEPHS2 STOM FAR2 HEPH RIMS3 DMTN CYP39A1 CTBS ATF6B KCNC4 COL6A3 METTL6 SACK1H KCNQ4 INHBB WDTC1 CHMP3 SAMD13 SH3BP2 ADGRA3 KLK5 APOA1 CCNL2 GATA2 HYAL1 ZNF516 TBX3 CCNL1 GARS1 TCAF1 PLXNB3 PRKAB2 LRRC61 KLHDC7A GSDME BIRC6 CKMT1B YKT6 LRWD1 TMEM270 RINT1 AREG FAM8A1 ABITRAM SLC22A31 FKBP1B TNNT2 TTYH3 PHOSPHO1 PCCA DDX20 POLD2 TYW1 SMO ATOH8 ZNF365 ABCF2 SULT1A4 MYO1E RBM46 SEMA4B MXI1 PRKAG2 NLRC5 FSCN1 AQP3 BDNF LIMK1 SAMHD1 CALD1 HOXA9 WWC1 GLMP RPS6KA5 UCP2 DYRK3 ENTPD8 FOXA1 NUB1 ZC3H12B VPS50 CSRNP3 FASTK LGI3 PLEKHG4B RHEB CBX3 CCN3 NFATC4 ILDR2 NPIPA1 NFKBIZ FHOD1 FBXL17 ARPC1A IGFBP6 MST1R SLC1A3 ZSCAN25 AK4 TMED4 EGFR SNTA1 ITGB8 ANXA8 SMPD3 TCEA1 NT5E SATB1 VPS41 MATCAP2 GALNT11 ARHGAP27 MLXIPL CAMLG SPICE1 CCDC68 ADSS1 CPLX1 PARM1 TFR2 AOPEP APOBEC3G RPL17-C18orf32 ALB ATP6V1F ALG13 ETFRF1 SLC4A2 DBP HMGA2 ATP5MF NPTXR LDB2 TRIM26 ABHD11 KIF1C CDIN1 PELI1 CCZ1B COA1 SAMD9 RCC1L PTCD1 PRKD2 IGF2BP3 RHOBTB3 SACK1E AGA KLK6 BBS9 FRMD8 SOWAHC NHERF2 EPHB4 TNFSF4 ZNF775 EMC3 PMS2 GLCCI1 CHST4 FYN TUBA1A SUGP2 EIF3B TKT HOXA10 FADS2 PRDM11 BCL11A CAVIN3 CNPY4 MAPKAPK3 GNB2 ARID3B TMEM248 ACOX2 RBM39 KITLG ZNG1E KIAA0319L DNAAF11 KICS2 GJB5 B4GALT5 LMBR1 TAPBP UBE2H TPM4 SUMF2 SIX5 CAPN13 NCMAP MAFK PAIP2B PURB METTL27 BANK1 LPAR1 RABGEF1 POLR2J MYO5B ADAMTSL4 CCND1 TM9SF2 ALDH3A2 SERPINC1 SDCBP2 SAA2 NUDCD3 SOX4 THBS3 NEDD9 OPN3 OAS1 DDX56 TBC1D19 LIMD2 APOL1 CPT1B MUC3A PROS1 PPARG NR2F1 AASS UBE2D1 LRG1 HIBADH MAPK8IP2 PPIA DBT SMIM29 CNP MALL ARHGEF5 FOXO1 SERTAD4 IFT22 CRP SCG2 ESYT2 IFI6 DDIT4L RMND5B GDAP1 PALS2 GPNMB CEP41 ATL2 CPQ CCDC74A TPST1 FBXO10 HNRNPA1L3 CXCR4 MDFIC MBNL3 FAM3C BMP6 WNT9A SLC37A2 TSLP MARVELD1 SLC2A3 XPNPEP1 KDM3B EIF2AK2 TES WNT7B MOAP1 ZNF518B LRPPRC STING1 MBLAC2 BCL7B PARP10 KCP SVEP1 SLC25A35 AVL9 CDH22 LUC7L2 PLEKHS1 UPP1 ERMP1 BRAT1 LRCH4 RNF216 CFAP57 MYH14 IL11RA FLNC RRP7A VKORC1L1 TIMP1 DYNC2I1 SEPTIN9 KRT32 SERPINA1 CYP24A1 ZNF282 GPC1 EXOC1 ZNF814 BMP7 MARCKS COPS6 RNF145 ZNF608 DDX41 EIF5A2 DPYSL5 PCOLCE CYTH3 NFIB PCDH7 KRT13 SLC25A10 PTAFR CAPN6 MFGE8 LRAT PKIB COTL1 ZNF777 RAC1 WDR72 AGFG2 ALOX5 CASP2 WDFY1 ZBTB10 MINAR1 TMEM87B ZNF23 ZNHIT1 PAM PRRT4 SECTM1 KLHDC2 SYBU SECISBP2 TUSC3 HIVEP3 KLRC4 ARL4A DNER PRICKLE2 YPEL4 GLCE GPRASP2 UBE2E2 BOLA2 NMB SRC PADI2 LIG4 KLHDC7B AGAP5 KCNK9 PAK4 SUN1 RRAGB HOXB6 MIOS ALDH3B1 RAMP1 UNC5A NFE2L3 MCAM JRK N4BP2L2 PDIA4 PSPC1 SLC9A9 COL12A1 DHX58 ATP6V0E2 SMTNL2 MLLT3 MT-ATP8 CUX1 SMARCA2 EPS8L3 PYCR3 ANO4 NBPF9 FAM220A SLC38A12 SLX4IP MMP13 TRIM45 MT-ND3 RIMKLB TNC CCDC126 MAP7D3 SGPP2 HOXA13 PODXL SRI SULF2 TSPAN33 NFE2 PARP12 CCZ1 JAG1 EIF4E3 LGALS9 MMEL1 TGFBR3 TMEM154 XRCC4 DOK7 PDE5A MKLN1 ORMDL2 PARP9 WNT7A TSPAN13 SH3BP5L ZNF251 RIMKLA CD33 TENT5C OPLAH ATP5MF-PTCD1 TBL2 SULT1A1 HERC6 MICALL2 TSPAN15 ZNF283 GPSM3 GRB10 GGCT DDX50 UBE2D4 CCT6A TRIP6 BBS2 PDE4B LAMTOR4 TSPAN7 RBAK MINDY4 ERAP2 GNA12 FTL FKBP14 IFI44 DENND5B C1QL1 RAP1GAP TIMP3 WDR1 NR4A2 HRCT1 IRS1 FSCN2 TMEM37 MIA SLC29A4 PRKD3 EHF EPHB6 ADRA2C RILP PIGV ZNF697 PLAAT3 TSC22D4 PWWP3B BUB1B-PAK6 RIOX1 ERLN ALKBH4 ACSL5 ANKMY2 ANGPT2 ELFN1 LOXL4 BCAP29 RNF128 PSMB9 FAM184A NT5C3A CHST12 CPSF4 FIGNL1 CDCA7L ZDHHC6 WASF1 DUSP6 SNX21 A4GALT PDE3B ADIRF MNX1 VSNL1 CTNNAL1 NLRP2 THRB DHRS2 INTS1 SLCO3A1 NAB2 SLC12A9 EREG RFFL SLC25A24 LETM2 KLK7 RFTN1 ZC3HAV1 DNAJB6 KLRC2 A2M CAPN1 FITM2 SASH1 SACK1A STRADB MT-ND4L MPP2 RIMBP3B ZNF212 CXADR TNFAIP2 DENND2A ZC3HC1 DLD PTGES ATP8B3 SULT1C2 CASTOR2 TNFSF18 MGAT5B FHAD1 TSC22D3 SLC35F3 CAPZA2 PIK3C2G MEIOSIN SCNN1A RBKS LONRF1 SYT8 CLEC18B KLRK1 SYPL1 EPHA4 ETV1 MDK B3GALT1 MAML3 CYP2E1 CACNA2D3 EPPK1 SPARCL1 CBX5 PIGG FHL3 CYRIA PLCL2 KRT15 PRKRIP1 TMEM120A DLG4 LYNX1 FOLR1 CDKN2B SH2B2 EPN3 SCN9A AZGP1 CORO2B NAIP ISG15 TBX2 ANKRD2 CRABP2 NLRX1 C1GALT1 CLDN2 HDAC9 C3 MEX3B PLGLB1 ZNF22 GABRE KLHL7 FOXC1 ZDHHC4 EPSTI1 FA2H
Column: mmc10.xlsx-Differently_expressed_in_2D-external_gene_name

Genes (1373): VWA5B2 RHBDF1 DUSP8 PRPF4 APOBEC3G CPNE2 CHKA SH3GL1 PTGFRN KCNC4 SLC12A9 AGPAT5 ZCWPW1 PRSS23 KRT7 BIK MATCAP2 PLXNB3 HIBADH ZNF283 RASD2 TSPAN9 ARRDC4 IFNL1 PITPNM3 MYH15 DDIT4L CCDC68 ANGPTL4 FOXK1 ELFN1 ROGDI MLLT3 TOP1 RBPMS MBLAC1 TMEM158 RAP2B GPNMB SNX10 NPTXR INHBB ANKRD13B CSF1 FAR2 PRRT4 KRABD4 VPS41 SP8 WNT3A ABCA12 INSYN1 APOL6 VEZF1 SLC22A31 HNF4G KCNQ1 SMARCD3 UNC13D TVP23B SYTL2 RBL1 FRMD3 ADGRL1 NSMCE2 NFIB RRBP1 CKMT1A ZNF804A PIM1 WDTC1 GALNT12 PFAS PHYHIP CDH22 FGF2 MOB3B DNAJB9 LLGL2 TANK CTSS TTC5 ACTR3 BCL2L15 VPS26A FAM184A PTS PON2 TAX1BP1 B2M IL15 TMEM125 ZFP36L2 ORMDL2 GSTM4 PC SAMD13 UBE2L6 LACTB2 SUMF2 CORO2A ITPKB KCP STOM FA2H SCG2 PTPRN2 GIPC1 EPHB4 SASH1 MECOM LRPPRC AKAP9 CARD16 MYLIP ZNF595 CPVL KCNK9 REPIN1 MBNL2 NLRC5 CRCP AAAS ANXA1 SSC4D LMO2 TTLL7 STYXL1 MRC2 DDX56 CEMIP BCL7B SNX8 LAMP3 PIK3AP1 EFR3B POPDC1 DOCK11 ST3GAL1 HMGA1 KRT80 FAM216A TCF7L2 TP53INP1 DIMT1 ARHGEF10L S100A3 GALNT11 NFAM1 FASTK ANXA10 IGF2 CFAP126 EMX1 ADAMTS2 CBX7 MMP17 CHST11 FXYD3 GPR87 ANKMY2 RNF216 STEAP1 FER1L5 LRRC61 TRIM22 APOBEC3C TRIM45 DSC3 TMPRSS4 PLAAT4 RABGEF1 KLK8 ST7 VKORC1L1 CYP4F8 RGS9 PRDM11 LYZ INTS12 TWIST1 CFH TEX19 MAOA KMT5A TBX3 ARFGEF3 PLSCR1 SYPL1 MICALL1 IRS1 TFEB STK32A SPARCL1 IL15RA TES APOL1 USP18 CHST12 STN1 CATSPERQ ARF5 ATP6V1C2 ZMIZ2 EIF3B COCH EPS8L1 ANKRD2 GNG13 BIRC7 FOSL1 ALS2CL SNX13 BYSL PLAU FAF1 ELF3 SEPTIN10 SLC29A4 FUT3 CCM2 GAL3ST1 VANGL2 TLL2 CAPZA2 TMEM120A MINDY4 TMEM255B UNC5A SLC46A3 GTF2IRD2B SH3BP5L TMEM151A NAF1 MYH14 CLMN TPBG FOXJ1 UNC5B BST2 C1R NDFIP1 SLC15A3 RHEB PEG10 KRCC1 GPR143 PLPP5 NIPSNAP2 KRT19 RSBN1L LGALS9 DENND5B NUB1 SMIM14 PDE10A DHX34 CDK13 LIPA KIDINS220 SMG5 SEC61G KRT13 KLK6 AGFG2 CD33 FAT2 SUN1 KLHDC7A INKA1 ATP6V1G1 STK17A TIGAR TRIM52 ACTB DOC2B C1QL1 SOCS6 MARCKS PALD1 C19orf33 ENTREP2 CUX1 GNA12 VSNL1 CADPS2 EREG GRAMD2B PTK7 TAF1C TCAF1 YAE1 TFIP11 SP9 FSTL3 HSD3B7 VTI1A HTR1D BET1 DNASE2 PSPH SLC44A4 TOB1 NRIP1 SCD5 KDM8 ZYX KLK1 PHC2 RXRA HLA-A LPAR1 SLIT2 ETV7 KRT18 RPAP1 COA1 L1CAM FAM220A PSME2 P3R3URF-PIK3R3 TMEM184A ZFYVE21 ARMC10 SIL1 KDSR CAMP IFIT2 TRIM4 POR NTN4 SLC7A5 DNAJB6 TTC9 TARBP1 CLCN5 NCF4 PARP9 PRKD3 FADS2 DPH2 KRT16 ETV1 ALPK3 CDK5 MYBBP1A ADAM32 NAB1 ENO1 VPS13A KRT5 LY6K DTNA ZNF518B PANX2 WNT4 DBNL FAM107B CELSR1 PPP1R1B GLCCI1 EPHB6 SEPTIN7 CTSH PLAAT3 TOP3A MRPS31 CA12 TBC1D2 AAR2 ANTXR2 PLA2R1 LRCH4 HAX1 NPNT SPRY4 CDH1 TNFSF18 CREG2 RAB3D EPN3 USP42 CCDC74A COX19 NAB2 KYAT3 HAS3 CYCS SUGCT UPK3B AIMP2 UCP2 CDC73 MINDY1 HIP1 PPIA POLR1F NOP56 HPSE KDELR2 NTSR1 NOP14 MSLN ABHD3 CNGA1 GJA3 S100A4 NDUFA5 ZNF385C HOXC4 WNT6 PDE4D EEIG1 KRT83 HKDC1 DPYSL3 KLF4 ALOX5 TMEM59L SPOP CTSO GCHFR SEMA3B RADX PRKACB POLR1E TNFSF12-TNFSF13 IFI35 FUCA1 HOXA13 ERLN GPR162 PCBP3 ST3GAL5 WNT5B ADSS1 PECR SPEG IGSF8 REEP3 SGPP2 IFITM10 FRMD4B GSN CCZ1 SLC2A1 CDIN1 STING1 GARS1 DDX50 ZNF394 SLC25A20 KLK10 SYBU CST6 ATP6V0E2 MORC4 SCFD1 GBP2 TIPE3 KXD1 MANBA RPL7L1 ADAMTSL4 INTS15 NONO PRRG4 TMSB15A ADORA1 AREG IGF2BP2 GBP4 TMCC3 APOBEC3F MRPS24 ASAP3 GLRX OAS1 EVA1B CA8 FAHD1 DOK7 TMEM234 TFAP2C CDA MALSU1 TMEM270 LARGE2 CTSD AKR1A1 TFAM LYNX1 PLK2 THBS2 FNDC4 JAKMIP2 MAFK GGT5 IFT22 RNF213 GATA2 UTP23 MUC1 PPP1R8 LANCL2 TNFRSF10A RAB6B TMEM139 LRP1B FABP6 GPAM HNRNPA2B1 MUC12 CARM1 DDX20 RGS6 PNPLA8 CLCN1 SLC26A11 BLCAP ERMP1 CCDC86 SCAMP5 WTIP PRMT3 PDZD8 SLPI FKBP14 DIRAS3 ATP2C2 CCZ1B IQCE HERC5 ANKH ZNF425 PI16 RYR1 LIMD2 RNF182 KLK11 PRSS8 SKAP2 KBTBD2 SMG8 ESPNL CYTH3 PTAFR ENTPD1 NRCAM TBC1D9 PHF11 MTERF4 CDC25B TMEM63A CFB WIPI2 SLC2A6 FSD1 EPB41L4B RNF138 PGAM5 ANKRD13C ALPG CCDC126 SULF2 DNAAF5 ZSCAN21 XRCC4 HYCC1 SLC25A40 PRKAG2 PLCH2 CA13 MYRIP WASL CLIP2 SMTNL2 ALDH4A1 CLDN4 TCEA3 FAM20C KIF12 DOT1L OGFRL1 GLS DEF6 PPP3CA RBKS PWWP3B CALHM3 PARP10 PRR3 MAPK4 CSPG5 DYNC2I1 FHL1 EPHA1 KIF18A DAPK2 ARL4A ARHGEF40 ZNF280D ACTR3C IFRD1 NCMAP MKLN1 TMEM106B ATL2 URGCP SNX7 TPST1 KLHL7 CACNA1I SHC2 DBP IGFBP6 ELOVL7 COL12A1 PADI2 RAB28 VIM SCNN1A PAX2 BZW2 CD59 NKX1-2 THEMIS2 RALGAPB DLL1 TNFSF9 HMGA2 KRTAP3-1 ADCK2 B3GNT2 YIPF1 CCDC146 DAGLB TSHZ1 LGI3 KLK7 GNB2 TTC7A AQP3 SLC16A6 ITPRIP FHAD1 MAP7D3 AVL9 HTR7 ZNF365 FOXF1 WNT7B MAPK8IP2 RIOK1 STARD3NL FARSB NPRL3 TMEM248 PCDH7 AOPEP MRPL32 MAK16 MEIS2 PHKG1 TSPAN5 GBP5 LARGE1 LHX1 ZNF710 FLNC ADGRB1 ABAT OAS2 PRR15L SPMIP4 TRAPPC14 ELAPOR2 SLC43A2 COX11 CCN3 NUP188 SPINT2 BEAN1 INTS1 VPS50 TNFSF10 FAXC SLC6A8 NHERF2 GABRE SACK1A IDH1 NFE2L3 KLRC2 PLCD3 KIAA0040 DNAJC11 GLIS3 RAP1GAP2 CSTA MMP14 EIF3A OPLAH H2AZ2 CLDN23 ZC3HAV1 BRSK2 NKX3-1 PACSIN1 DOK4 MXRA8 QTGAL FKBP9 MUC16 TCEAL4 MPLKIP RNPEPL1 URGCP-MRPS24 KRT86 VSIR TRIP6 BCL2L14 FBXO2 XAF1 NGFR PPAN HOXB5 DTX2 DUSP10 PCDHGA10 CAV1 KIAA1549L PSMB8 LDB2 PODXL TSPAN33 FAM234B RSL1D1 KCNK6 UNC13A HOXB8 RGS2 GNPAT SYNGR3 ZNF212 EEPD1 ADRA2C SEMA3F PROM2 CYP4F12 ABHD11 MYD88 ANGPT2 KCNH2 RHBDD2 PLIN3 KREMEN2 CPLX1 CAV2 PAWR SCFD2 ASS1 PSME1 NMI MUC3A CTSC C10orf95 TRANK1 UBE2Q2 HYI SELENOM IPO4 UTP4 CAMKMT OLFML2A TMEM229B ITPRID2 TSC22D4 GPR15 TRA2A SYTL3 SLC37A1 LOXL4 PNMA2 UBA7 FGD2 LY6D LRATD2 HLA-E GPRIN2 GPHN HOXA9 ANO4 SLC10A7 GGCT MGAT5B MB B4GALT6 RHOBTB3 COMMD7 PIP4P2 TMEM243 PLEKHG4B TRIB1 CAPS TOMM7 NUCLEOLIN PMS2 GSTK1 CCDC160 MTIF2 CCT6A PBX1 ZDHHC6 KICS2 RBAK SWAP70 DPP4 BCAP29 CDK14 HOXA6 CBX3 ARMC7 CAPN6 PDGFC SH2D4A UMAD1 CTDSPL CPT1A MYL9 PITRM1 PDE4B C1orf116 DENND1C DHX58 NYAP1 KLRK1 TMEM38B ADCK5 CASP4 IGFBP3 LIMCH1 COQ10B MST1R TRPM4 DHRS12 AP5Z1 ZNF277 NT5E RAMP1 GJB4 MAGEA2B STMP1 ASAH2B SCAF1 DMTN EPPK1 LSM5 GNE BRI3 KIRREL2 LIMS2 MET ORMDL3 PTGES DDX19A CLPB OR2A7 KRTAP2-3 ALDH3B1 LCN2 AHR TTC22 NR2F2 TNNI2 SDCBP2 CYP51A1 VWDE FTH1 PDLIM1 METTL3 TBL2 RBM48 RNF43 SAMHD1 RPS6KA5 SINHCAF PLLP FSCN1 MEN1 HECW1 SDCBP FAM3C SRCIN1 SPON1 EIF2D SIX1 HCN2 CRACDL MRRF PSCA MCOLN3 BAX SH2D1B ERI1 ZNF746 COL6A3 CTH TMPRSS13 ZDHHC2 MAST1 CALD1 LOXL2 DLG4 SLC5A1 CHST4 CHCHD2 SACK1E A4GALT RFX2 ZBTB18 ZNHIT1 ATP10D ACHE CMPK2 DPY19L1 P2RX5 FAM131C TAP1 GCC1 INPP5J CPOX PAG1 LAT2 NDRG1 CD40 DCUN1D4 EDA SIK1 BMP6 ENTPD5 SYT5 ZNF608 TAPBP ELOVL3 HLA-C AUP1 TSPAN1 PURB FAM114A2 MTCL3 EXOC4 HOXB2 ZNF316 F3 AGAP3 HSPB1 PSMB10 TNRC18 C1orf226 MAD1L1 CLDN9 DDX60 TGFBR3 CLU MYO5B KRT32 CCDC136 KDELR3 GRAMD2A IFI16 MYO6 CDH3 GPC3 NECTIN3 YBX1 SP4 TSSK4 SECTM1 HRCT1 TMEM198 CHRD IGF2BP3 CGREF1 CXCL16 NT5C3A MKRN1 MDK CALU LIMK1 ARHGEF5 IAH1 HERC6 AP4M1 PSMG3 KRT8 ABCE1 ZNF711 LITAF FGFBP1 PLA2G4D CD2AP ZNF395 UBE2H RETREG1 KLK5 KRT17 HMCN2 ANKEF1 DUSP6 UTP14A MCM10 SLC27A6 CLDN2 CLDN12 POLR1G TP53I11 FRMD5 FERMT1 HLA-DQB1 VDR B3GNT7 SAA2 TIMP2 PRKD2 TTPA TRAF5 SORD NES RNF128 PDZD4 TMEM59 PCCA CASP1 CRABP2 DHX37 PLEKHA8 HOXB6 ARHGEF37 MYC PSMB9 CCL28 DRC10 DGAT1 TLE2 FAM241A DCLK1 SKAP1 CHPF2 CTHRC1 RAC1 BDNF AIFM3 SLC50A1 BBLN SLC44A3 APOA1 ZSWIM5 B3GNT9 HRK CASTOR2 RGS16 CEACAM1 CLIC3 ZNF214 GATAD1 NUP42 TM4SF18 TRIM38 SMO MAMDC2 ZIC2 ERVMER34-1 KMT2E CEP104 MEIOSIN ACTMAP YKT6 CGB2 CFAP43 CILK1 CR2 GBP1 ZDHHC4 CDK6 ARPC1B IFIT3 BMPR2 LRRCC1 NR2F1 ANXA8 LAMA4 ACSL5 NOL4L KDM3B ADIRF RND3 IMPDH1 GSTM1 SLK HS6ST2 DENND2A SH3RF2 TTYH3 HMGN5 SERBP1 MRM2 HLA-B ELAC2 MIOS CFAP298-TCP10L FCF1 CSRNP3 CORO2B SYT8 DUS4L CD82 SATB2 PITPNC1 HLA-F DNAJC30 MARCHF2 PSAP WIPF3 KANSL1L SFN PMPCA SMAD6 HOXA11 CXCR4 RBM47 LSP1 ERBB2 SEPTIN4 PDIA4 MDM2 SGK1 ACOX2 DENND11 SEC31A B3GALT4 PMAIP1 VPS37D ZFP1 RAB15 CRLF1 BORCS7 TSPAN15 ZNRF2 LRP2 MBNL3 KRT36 CDH5 TNFAIP2 SHMT2 ADGRA3 AQP1 RDX HERPUD2 SLC2A3 TPGS1 S100A2 TTC19 ARSA TTLL3 RALA KRT15 PAPSS2 ASAH1 ZKSCAN5 PKIB VTCN1 BICDL2 FN1 SCRN1 RERG NET1 PPARG METTL27 POF1B STK38 POLM LMBR1 ZBED2 UBE2D4 DDX10 AKR1B1 NR4A2 SLC35B3 FBXL18 ORAI2 TMED4 PARP12 GSDME GJB5 PIK3IP1 POLD2 TMEM37 CYP24A1 COX7C GEM OPRL1 TSPAN17 RRP12 FRK VOPP1 B3GALT1 ZNF12 MAN2B1 PRICKLE2 TUSC3 PAQR7 MISP ZNF91 SATB1 ASPH PRKRIP1 COL17A1 MFSD12 EGFR CNP NAV3 CDCA7L ALG3 SCN9A LGI4 SFR1 DKK1 SULT1A1 SLC4A4 PTP4A1 ENC1 GTF2IRD2 CYRIA TSPAN12 ASB16 MYPN OLFML2B APOL3 SCOC ADAM19 SEH1L SLCO3A1 HOXB9 LIX1L OSBPL6 FBXO48 ARFGEF1 ZNF467 PCDH1 KRT23 MRPS22 WNT16 PLEKHD1 ALPP PCBP2 MLXIPL THRB TNFSF12 CLDN3 PAN2 MOSPD3 RNF133 BAMBI MAPK8IP1 SCML1 DACT1 FHDC1 DHRS2 FGFR3 CBFA2T3 KBTBD11 PLEKHS1 VARS2 GPR17 EPS15L1 SPTSSB MICALL2 MITF RASSF4 OGDH RNF145 SMIM5 PERP PIK3R3 FBLIM1 SPNS2 EIF2AK1 STC2 C2CD4C PMPCB ARL4C MCAM HUS1 ZBTB17 SRRM3 RBP5 SND1 FTO RNF149 PALS2 EMC3 COBL NELFCD BTN3A3 MBOAT2 LONRF2 NFKB1 BRAT1 NEURL1B SCARB2 SPNS3 MERTK EPSTI1 CYP4F3 PDE3B LIPG IRF5 SGCE ZBTB42 SSH2 NR5A2 EPS8L3 CD7 PRSS22 RP9 SULT2B1 ITM2B PLEKHO1 PLCL2 MDFIC LY6E FIGNL1 FASTKD4 SLC17A5 ISG20 B4GALT5 OSBPL1A UTP25 RHPN1 RET SLC20A1 SRI MAOB INAVA PRKCQ ARHGEF35 BAIAP2L1 NUDCD3 EMID1 CAMK2N2 SOX8 KRT81 CPEB2 RIOX1 PLEKHG2 MRPS17 RASGRF1 ARF6 PELI1 TAF1B ZNF440 PLCB2 CPSF4 TERT RPF1 LPCAT1 LGMN SLC27A2 TNFRSF10D MUC13 BTN3A2 GDA
Column: mmc10.xlsx-Differently_expressed_in_3D-ensembl_gene_id

Genes (1386): HLA-A SLC15A3 FAM184A ATP10D IRS1 KLK6 CALU ERVMER34-1 ORMDL2 CYCS TSHZ1 ERI1 ZNF746 SEPTIN7 TMEM139 QTGAL ACTR3C CTH L1CAM GNG13 TTC5 CD7 CADPS2 ANKRD13B SFR1 ZC3HAV1 TRIM4 OAS2 SEPTIN4 MATCAP2 KCNQ1 MERTK SLC2A3 ZNF280D FA2H ARMC7 MARCHF2 PHF11 RASSF4 FADS2 LIMD2 ZBTB17 FOSL1 CGB2 MYH14 MAOB ASAH2B SLC2A6 EMID1 ADGRB1 FAM216A RBL1 CAMP THEMIS2 FIGNL1 CSRNP3 ANKEF1 GGCT ASPH ARRDC4 IL15 TTLL3 PCBP2 TMEM38B RNPEPL1 ABHD3 ARFGEF1 POR APOBEC3G RALA UTP23 TRIP6 CXCL16 ANGPT2 NGFR C10orf95 FASTK ORMDL3 TPGS1 CHCHD2 SLC5A1 OGFRL1 KLHDC7A GABRE CBX7 HKDC1 CD59 CFAP126 RHPN1 LPCAT1 GLIS3 PMPCB ZFYVE21 LYZ RDX MLXIPL IFI35 PROM2 ZNF117 SAMHD1 LY6E MANBA HERPUD2 TMEM120A GPR143 BCL7B PTPRN2 KICS2 MMP17 STARD3NL HOXB8 FGD2 UBE2L6 PLAAT4 SNX8 FAM114A2 MET TSPAN5 TERT EEIG1 FER1L5 IGF2 HERC6 ADCK2 RIOK1 DNAJC30 DYNC2I1 WNT3A LDB2 MYC VPS50 MINDY4 GARS1 COBL LARGE1 WIPI2 C1orf116 PRR15L ITPRIP ZNF212 SNX10 PLA2G4D CEP104 INSYN1 MDK BCL2L15 AGAP3 KRTAP3-1 SEH1L CALHM3 MRC2 PSPH MRM2 ZNF710 PPP1R8 PARP10 ZDHHC6 MPLKIP HRK FCF1 SLC27A2 DNAAF5 ANXA1 TOP3A RAB15 HCN2 LY6K SIX1 MAPK8IP1 SASH1 ELOVL7 TMEM63A HLA-C YBX1 SLC2A1 SMIM14 ADAM19 TCEAL4 VIM DOC2B SYTL3 ARF5 TMEM59L RAB3D ANO4 DGAT1 EPB41L4B PLEKHD1 URGCP-MRPS24 SMO RGS9 GSN ALDH4A1 NYAP1 TNFRSF10A MEIOSIN FRMD4B MMP14 POLR1F TMED4 SLC35B3 UCP2 NRCAM CSPG5 PLXNB3 KRT13 WIPF3 FGFR3 NPNT DHRS12 MRPL32 TARBP1 SLC4A4 CLDN9 WNT16 BEAN1 IPO4 PTK7 CGREF1 AHR ST3GAL5 FNDC4 ENC1 TCAF1 MYO6 KLRC4-KLRK1 STYXL1 CKMT1A SERBP1 EPHB6 LGALS9 SCRN1 RBAK SYNGR3 HNF4G IFIT2 DTNA KDM8 KIAA1549L BORCS7 IGSF8 EPHB4 HMGA2 UTP14A LYNX1 PTGFRN CBX3 PLSCR1 NR5A2 DDX60 PALD1 LOXL4 MYRIP MTIF2 STN1 IGF2BP3 CYTH3 RHBDF1 ZBTB18 LIPG CDA TMEM270 TFAP2C STOM HSPB1 RET OPRL1 PTS MT-ND2 PLIN3 PC PHKG1 ANGPTL4 CLDN12 MKLN1 ZMIZ2 ARHGEF5 DRC10 KRT23 TTC22 BCAP29 CPOX HERC5 GLS LITAF NR4A2 CDC73 PHYHIP PMAIP1 EREG CNP IGF2BP2 RBPMS RNF128 POLD2 SDCBP2 AIMP2 PRKRIP1 NAB2 CLPB KRT8 NPTXR ELFN1 AOPEP RAP2B CD33 ZNF711 APOL3 KMT2E LSM5 PCCA KRT16 CDK6 PLLP DHX58 FTH1 TRAPPC14 TMEM151A APOBEC3F FKBP9 MCOLN3 H2AZ2 PSAP EPHA1 FERMT1 B4GALT6 XAF1 BMPR2 BYSL KDSR WDTC1 MST1R KRT32 KRT86 PDZD8 STMP1 MAK16 TP53I11 WASL CLDN3 ADGRL1 PAG1 IDH1 FAM3C BICDL2 ALPK3 IFT22 SH3RF2 DDIT4L HOXB6 TOP1 HOXC4 RAMP1 MRPS24 FAM107B UBE2Q2 SRCIN1 ANKRD2 CYP4F12 SLC43A2 SPARCL1 MYH15 PLEKHO1 ADAMTS2 NCMAP ATP6V0E2 ARL4A MYLIP DDX10 KBTBD2 USP18 XRCC4 CDH3 AIFM3 ANXA8 LAMA4 APOL1 SGCE ZNF283 SPRY4 DNAJB9 CD82 SND1 CAV2 P3R3URF-PIK3R3 MRPS17 UBE2D4 LCN2 RNF213 ADAMTSL4 P2RX5 RAB6B RABGEF1 HOXA11 PDE4B GAL3ST1 RGS16 LLGL2 PITPNM3 MUC1 KIF12 SEMA3F C1orf226 GRAMD2A BET1 IQCE GCHFR PCDHGA10 URGCP MAST1 MGAT5B PLEKHG2 RSBN1L PRPF4 TBL2 MDM2 LRCH4 CLDN4 IMPDH1 MAFK VANGL2 PLEKHG4B CDC25B MSLN TMPRSS4 CCL28 C1R PI16 BAIAP2L1 DENND11 CARD16 DHX37 MT-ND1 CPSF4 CAMKMT RHBDD2 VPS26A ESPNL KRT7 CPEB2 HIBADH MISP SEPTIN10 B2M ZNRF2 MAGEA2B SIK1 UTP25 TMEM198 ZIC2 HOXA9 HYCC1 TMEM59 COL17A1 MTCL3 OSBPL6 OR2A7 NAV3 SHMT2 NR2F1 TNFSF18 AP4M1 SLC25A40 IL15RA PON2 KRT83 GDA SWAP70 DPYSL3 NTSR1 GNE KRT36 ACHE ANXA10 SH3GL1 PFAS INPP5J CYP4F8 CYRIA VPS13A STK38 ETV1 ADSS1 SULT1A1 MYD88 SACK1E PRRG4 SCAMP5 FARSB GGT5 PDLIM1 ZNF425 DTX2 CTHRC1 TOB1 HIP1 PPP3CA MBLAC1 SLC27A6 CCZ1 LY6D LRRC61 FHAD1 TMEM243 NEURL1B PLCL2 BDNF PMS2 KIRREL2 MT-ND4 OLFML2B ADCK5 SPMIP4 BBLN PRKAG2 ZDHHC4 PURB FASTKD4 DPP4 GPHN TBC1D9 CORO2B MUC16 KRCC1 CCDC74A VARS2 MITF FAT2 CFAP43 HPSE WTIP FSD1 LRATD2 HAX1 IFI16 TRIM52 PIK3AP1 CATSPERQ KCNK6 NDFIP1 ELAPOR2 MAPK4 ASAH1 ARPC1B PIK3R3 LGMN NHERF2 PRR3 MTERF4 GTF2IRD2 CA13 HS6ST2 ENTPD5 VSNL1 LONRF2 AAAS TMEM37 SMIM5 EPS8L1 COQ10B SLCO3A1 SLC10A7 ADAM32 GJA3 KLHL7 TMCC3 CPVL TLE2 VTCN1 RGS6 SLC22A31 EMC3 FOXF1 SFN HNRNPA2B1 TSPAN9 KRT17 PAWR TFEB CDH1 DPY19L1 LGI4 DENND1C LRPPRC TMEM248 SMARCD3 PSMG3 GSTM4 ARHGEF40 FGF2 PLCB2 HMCN2 NSMCE2 SLC16A6 CLCN5 JAKMIP2 PMPCA PSMB10 CHST4 ELAC2 CCT6A MAP7D3 ANTXR2 RASGRF1 ZNF365 PERP MBNL3 CAPZA2 TRIM45 HSD3B7 TSC22D4 TIMP2 SCARB2 KRT81 MUC13 TRIB1 KDM3B CCDC146 PDGFC KMT5A CFB NRIP1 ANKRD13C NUB1 SEMA3B ABHD11 CCN3 PDE3B CHRD DAPK2 CAMK2N2 ATP6V1C2 KANSL1L SIL1 TNFSF12 MUC3A TES RFX2 RETREG1 TFIP11 PAQR7 TMEM229B BTN3A2 ST7 THRB GBP5 IFIT3 NECTIN3 ASB16 FSTL3 NMI NUP188 POLR1E FOXJ1 RNF133 BCL2L14 NOP56 ELF3 PHC2 ZNF467 CYP4F3 PLA2R1 CD40 COMMD7 TCEA3 UMAD1 DCLK1 NFAM1 SPON1 CTSC CR2 PAN2 EIF2AK1 CEMIP CHPF2 KCNC4 NKX3-1 IFNL1 PSME2 SDCBP TMEM255B SLK VTI1A RPS6KA5 PRMT3 PACSIN1 ARSA MUC12 SKAP1 KRABD4 FXYD3 NUCLEOLIN MALSU1 SRRM3 PDZD4 SH2D4A RP9 PLK2 CSTA ATP2C2 RNF216 CMPK2 TMEM125 S100A3 ANKMY2 HOXA13 ELOVL3 DSC3 FAXC MCM10 ZCWPW1 RXRA CLMN CLU KREMEN2 ZBTB42 CLIP2 FABP6 ROGDI ZSCAN21 HOXA6 SCML1 HUS1 OLFML2A PITPNC1 PRRT4 MLLT3 SCOC LACTB2 GPC3 BZW2 SPTSSB PKIB GTF2IRD2B GPNMB ATP6V1G1 MORC4 TSPAN12 SPNS2 OPLAH ZFP1 CCDC68 MT-ATP8 CYP24A1 TWIST1 RBP5 EPS15L1 PTP4A1 CCDC160 TIGAR TBC1D2 PDE10A SUMF2 POF1B STING1 VSIR AREG RAC1 NT5E DDX20 PCDH1 EIF2D KLRK1 RBKS PAPSS2 PANX2 NES LRP2 CXCR4 LSP1 AVL9 COL6A3 A4GALT EPPK1 DUSP10 MAN2B1 TCF7L2 SP9 HLA-B TAP1 HYI COA1 B4GALT5 TAX1BP1 RADX PLEKHA8 TFAM DNASE2 NET1 SCAF1 ZNF316 C2CD4C PRSS8 GNB2 SMAD6 DCUN1D4 PPAN IRF5 FBXO2 AGPAT5 KLRC2 UBE2H DOT1L KLK7 UNC13D MICALL2 PTAFR TTC9 PCDH7 TMEM184A SLPI MAMDC2 PWWP3B FBXO48 PADI2 FUT3 TAPBP SCFD1 RNF145 PIP4P2 CREG2 EGFR KLK11 VPS37D B3GNT9 LIMK1 ZNF394 VOPP1 COX19 SCFD2 SLC50A1 BAMBI FLNC FBLIM1 TM4SF18 SH2D1B DENND5B ZNF440 TTYH3 COL12A1 AKR1B1 LMO2 FHDC1 RND3 RASD2 CFAP298-TCP10L ZNF518B RBM48 PSMB9 HMGA1 ENTREP2 CYP51A1 F3 NOP14 TRIM38 KLK10 USP42 RIOX1 HOXB5 TMPRSS13 SUN1 SLIT2 CHST11 ZSWIM5 EIF3B ZBED2 CA12 MYBBP1A STEAP1 SSC4D PAX2 GLCCI1 TP53INP1 MYL9 HAS3 DIMT1 CCDC126 ARHGEF37 PPARG MCAM CTSO TPBG SNX13 TSPAN17 CEACAM1 CAPS TIPE3 CLIC3 TANK STK17A HLA-E VWA5B2 KIDINS220 RERG DUSP6 BIK PGAM5 WNT5B TNFSF12-TNFSF13 EPN3 ITPKB SYT8 ADORA1 SRI LIMS2 SLC20A1 DENND2A CFH ACOX2 CASP4 TEX19 LRRCC1 PARP9 CPLX1 TMSB15A MT-ATP6 CALD1 CLDN23 CASTOR2 TRA2A GLRX HTR7 COX11 RPL7L1 GSDME PRICKLE2 ZKSCAN5 UNC13A SMTNL2 SPNS3 MIOS GSTM1 TOMM7 FAHD1 TRIM22 SLC26A11 RAB28 NR2F2 DHX34 FRMD5 ARHGEF10L REPIN1 CCZ1B PPP1R1B MFSD12 BAX NCF4 SCD5 RALGAPB SGK1 PLAAT3 GNA12 AKAP9 GPR162 LHX1 NKX1-2 CNGA1 TRAF5 GALNT11 ACSL5 SLC44A3 CLCN1 SLC29A4 FAM234B B3GALT1 DKK1 BMP6 GPR17 GBP4 DACT1 EVA1B APOA1 ITM2B GRAMD2B ZNF395 CRLF1 FUCA1 PODXL SULT2B1 GPRIN2 SOCS6 SATB2 SEC61G SNX7 BUB1B-PAK6 S100A4 NPRL3 TTPA GBP2 ABAT SPOP GPAM CRABP2 TAF1C ALG3 GATA2 HECW1 PLPP5 ZNF12 RPAP1 ALOX5 APOL6 CHST12 CPT1A INTS15 SCN9A ASAP3 ZYX KRTAP2-3 ALPP KXD1 PECR ALS2CL NOL4L PRKACB LIX1L FOXK1 MRRF YKT6 ISG20 METTL27 FSCN1 SLC6A8 MBOAT2 HMGN5 KLK1 CBFA2T3 MRPS22 FGFBP1 ITPRID2 DNAJB6 ADIRF CCM2 MOSPD3 B3GNT7 KRT5 CRCP NFIB PEG10 GNPAT OSBPL1A VDR PIK3IP1 DMTN LGI3 UNC5A RYR1 GATAD1 PIM1 ORAI2 VEZF1 PLEKHS1 SELENOM RNF138 KDELR2 SEC31A SLC12A9 ARMC10 KCNK9 ALPG PSCA SH3BP5L KRT18 TTC19 ZDHHC2 POPDC1 FRMD3 MICALL1 MRPS31 FN1 KLF4 FHL1 DDX50 TUSC3 FKBP14 LANCL2 ZNF214 GJB4 ACTR3 LOXL2 SMG8 DUSP8 DDX56 MT-CO3 SYPL1 RGS2 SUGCT DPH2 MT-ND4L B3GNT2 BST2 SECTM1 RBM47 CDH5 GJB5 SINHCAF EPSTI1 INTS12 IFRD1 DDX19A KCNH2 IFITM10 TNFRSF10D TNRC18 ZNF385C AGFG2 ABCA12 RRBP1 SLC44A4 SLC7A5 GPR15 CST6 BRSK2 KRT80 STC2 SLC17A5 CASP1 CHKA CTSH MT-CYB ARFGEF3 MAD1L1 SLC25A20 CDK14 LAMP3 UNC5B SKAP2 COX7C GBP1 SP8 SSH2 C1QL1 MB HOXB9 MEN1 CRACDL TNFSF9 MAPK8IP2 CUX1 EFR3B FAR2 DBP MARCKS PCBP3 CTDSPL UBA7 SCG2 ANKH TMEM106B SOX8 LIMCH1 FBXL18 INHBB CACNA1I TAF1B ALDH3B1 ZNF608 IGFBP6 ABCE1 PSME1 KRT19 MOB3B REEP3 PRKD2 LPAR1 MT-CO1 IAH1 ENO1 RHEB DLL1 GPR87 PARP12 SHC2 KRT15 VPS41 FAM241A HRCT1 FTO GSTK1 SAMD13 STK32A INAVA BRI3 HLA-F MXRA8 TRANK1 FAF1 MT-CO2 SORD DOK7 TNFAIP2 ENTPD1 DOCK11 PRDM11 TLL2 GIPC1 KYAT3 PSMB8 DHRS2 DLG4 ST3GAL1 SPEG CDK13 LIPA RSL1D1 VKORC1L1 ERMP1 YIPF1 BRAT1 KCP PRKCQ EIF3A NDRG1 DOK4 SULF2 GALNT12 NELFCD EXOC4 NFE2L3 CELSR1 AAR2 POLM EEPD1 ARHGEF35 CARM1 CPNE2 VWDE CDH22 RRP12 SYTL2 CA8 MDFIC APOBEC3C SYT5 HTR1D SLC46A3 PDIA4 SMG5 MYO5B ERLN SPINT2 RAP1GAP2 ATL2 RPF1 TBX3 HOXB2 EMX1 CCDC136 MECOM OGDH BIRC7 KDELR3 ZFP36L2 FRK TSPAN1 SLC37A1 LMBR1 UPK3B SGPP2 FAM220A NTN4 RNF182 CILK1 MEIS2 SAA2 ZNF91 THBS2 CTSD TMEM158 ARF6 MAOA TPST1 KBTBD11 C19orf33 AP5Z1 PITRM1 PRKD3 PALS2 HLA-DQB1 CTSS OAS1 TSSK4 DBNL AUP1 CDK5 B3GALT4 ACTB NONO WNT4 PNPLA8 PPIA FAM20C POLR1G GCC1 MYPN FAM131C RNF149 PLAU ZNF277 SACK1A ADRA2C TSPAN15 EDA NFKB1 INKA1 ASS1 ZNF595 WNT6 CSF1 ETV7 NUP42 TTC7A PTGES KIF18A NIPSNAP2 TTLL7 ADGRA3 TNFSF10 METTL3 DIRAS3 GEM AKR1A1 BLCAP TSPAN33 CD2AP NT5C3A IGFBP3 PRSS22 NDUFA5 PBX1 LAT2 MKRN1 S100A2 SCNN1A DAGLB SYBU PLCH2 DEF6 UTP4 NAF1 COCH CORO2A TNNI2 INTS1 LRP1B TRPM4 WNT7B TGFBR3 ZNF804A ACTMAP NLRC5 MINDY1 CLDN2 SP4 RHOBTB3 DUS4L ZNHIT1 KLK5 LARGE2 CAV1 TVP23B PDE4D KIAA0040 BTN3A3 PRSS23 YAE1 AQP1 CDCA7L NUDCD3 RNF43 DNAJC11 KLK8 CCDC86 SATB1 MBNL2 AQP3 NAB1 PNMA2 CAPN6 PELI1 CDIN1 PLCD3 EPS8L3 TMEM234 ARL4C ERBB2
Column: mmc10.xlsx-Differently_expressed_in_3D-external_gene_name

Genes (301): GLS AHR NECTIN3 ZSWIM5 LPCAT1 FOXK1 FKBP14 ANXA10 WDTC1 FASTKD4 CCDC68 NT5E RALA ZNF711 FAM216A LRPPRC STOM CAPN6 TCF7L2 AGPAT5 GJA3 KIDINS220 DSC3 TAX1BP1 FHAD1 SATB2 CYP24A1 GABRE NAB2 TWIST1 TANK PLA2R1 HUS1 EEPD1 PWWP3B PDE4B RAC1 ETV1 STARD3NL SP4 TMED4 PLCL2 GARS1 SPON1 AP5Z1 CCT6A CD33 EDA RIOX1 MPLKIP CHST12 GGCT TCEAL4 FAM241A SUN1 ITPKB PITRM1 INTS15 CHCHD2 GEM ZNF518B SLC29A4 TNRC18 ZDHHC4 YAE1 NAB1 GSDME ANO4 LRP1B DAGLB KRT23 RBAK BZW2 ZIC2 PRICKLE2 UTP14A EIF3B KIAA0040 MALSU1 PRKACB NIPSNAP2 PPIA MYC KLRC2 INTS1 SPMIP4 SUGCT CCDC126 CEMIP IGFBP3 TNFSF18 SAMD13 POLR1F MRPS31 ANKMY2 SPARCL1 EIF2AK1 ENTREP2 PMS2 GLRX RGS6 MAOB MECOM DTNA MATCAP2 PALS2 MAP7D3 IGF2BP3 ARRDC4 PEG10 ADGRA3 TBX3 LARGE1 OGDH MRM2 CCN3 RRP12 DIRAS3 STK17A HMGN5 AVL9 ZBED2 B4GALT5 COL6A3 EREG TAF1B PDE3B MRPS17 KLRK1 ERMP1 SGPP2 GPNMB CCZ1 BRAT1 PBX1 BMP6 PLEKHA8 PRKD3 GNA12 ACOX2 SATB1 MLLT3 HOXA9 ARL4A MOB3B TSHZ1 PCCA MARCKS TMSB15A NFE2L3 TTYH3 NFIB NR4A2 CAMKMT SEC61G PELI1 SGCE WIPF3 ADAM19 FAM20C SEPTIN7 RP9 LAMA4 SH3BP5L KDM3B SULT1A1 COA1 DUSP6 AREG TSPAN5 TMEM106B COX11 RERG POF1B POLD2 CPOX KICS2 FER1L5 CCZ1B FIGNL1 CYCS NUDCD3 YKT6 CBX3 CR2 VOPP1 KCNK9 PAN2 IRS1 HOXA13 NR2F1 PSPH CDK6 SCN9A CDK13 DDX50 FABP6 MAFK DNAAF5 MICALL2 CPEB2 RNF145 ZDHHC6 EGFR VPS41 TNFRSF10D DDX56 PITPNC1 CTHRC1 EMC3 MEIOSIN MINDY4 FSCN1 RNF43 CSTA PPP3CA DPY19L1 ELFN1 KBTBD2 URGCP ATL2 THRB MRPL32 H2AZ2 UBE2D4 HMGA2 SCG2 LHX1 RNF128 DLG4 ZNF608 LPAR1 KDSR NUP42 ACSL5 LDB2 TM4SF18 CSRNP3 SLC2A3 ZNF283 B3GALT1 USP42 TUSC3 FKBP9 CYTH3 FAM184A ZNF316 ZNF12 RPF1 ENC1 PKIB UMAD1 PDE4D RALGAPB GPR15 VWDE LSM5 SUMF2 CLDN2 POLM KIRREL2 RNF216 ANGPT2 PCDH7 CXCR4 SIK1 FAM220A IAH1 CILK1 PCDHGA10 CDCA7L CORO2B CYRIA CARM1 COBL HIBADH DDIT4L GLCCI1 SPTSSB ZNRF2 NT5C3A MBNL3 MIOS IGF2BP2 DDX20 STK32A KLHL7 SCRN1 RHOBTB3 SWAP70 MAD1L1 KDELR2 VSNL1 HERPUD2 ZNF595 PURB LRRCC1 WIPI2 SASH1 COCH MYRIP
Column: mmc10.xlsx-Shared_between_2D_3D-Table_S9_Differentially_expressed_gene_list_from_RNA_seq_related_to_Figure_3

Paper: PMC12230241 (part 2 of 3)
